Source: Rummagene, which extracts columns of genes from supplementary tables. Genes are given as human symbols even where the study used another organism, and not in the table's order.

Genes (9): PKP2, TPP2, SERPINE2, TTC1, UBLCP1, TBC1D22A, COL1A1, MAFF, POLR1G
Column: v1.xml-Table_A2-LM_KD_Versus_LC

Genes (10): NRBF2, SCPEP1, TNRC6B, MRPL50, NAA15, PIK3C2A, NAPG, SAR1B, H1-10, LAMTOR2
Column: v1.xml-Table_A2-DM_KD_Versus_DC

Genes (9): HLA-E, ZMIZ1, GLI2, COL1A1, RUFY2, SLBP, MRPL50, COA6, DNAJB4
Column: v1.xml-Table_A2-LM_KD_Versus_DM_KD

Genes (10): ZMIZ1, RANGAP1, RNF170, PIK3C2A, DDX24, MAFF, RPL7, AKAP8, CD82, MTMR10
Column: v1.xml-Table_A2-LM_OE_Versus_LC

Genes (9): INTS12, MAFF, TACC1, RABL2B, PPIG, RAB34, STXBP3, RPL19, TRAPPC9
Column: v1.xml-Table_A2-DM_OE_Versus_DC

Genes (10): THOC2, GID8, AKT2, SLC4A2, BET1, SMARCA1, EPG5, STC2, TXNDC9, AARS1
Column: v1.xml-Table_A2-LM_OE_Versus_DM_OE

Paper: PMC13701646
